Paper: PMC7161135
Source: Rummagene, which extracts columns of genes from supplementary tables. Genes are given as human symbols even where the study used another organism, and not in the table's order.

Column: 12885_2020_6813_MOESM6_ESM.xlsx-Sheet1-Genes
Caption: Network tool in cBioPortal, and Fig. 5c shows the constructed network. CTNNB1 (27.8%), CSNK2B (20.**6**)  Additional file 6: Table S3. Neighboring genes that were significantly associated with CELSR2 mutation
Genes (51): ACTA1, ACTB, ACTG1, ACTR2, CDH1, CDH13, CDH17, CDH18, CDH23, CDH24, CDH6, CDH9, CDHR2, CELSR1, CELSR2, CELSR3, CSNK2A1, CSNK2B, CTNNA1, CTNNA2, CTNNB1, CTNND2, DCHS1, EGFR, ERBB2, ERBB3, FAT1, FAT2, FAT3, FER, PCDH1, PCDH10, PCDH15, PCDH9, PCDHA13, PCDHA5, PCDHA6, PCDHA8, PCDHB10, PCDHB11, PCDHB12, PCDHB13, PCDHB14, PCDHB16, PCDHB2, PCDHB5, PCDHB8, PCDHGA8, PCDHGB1, PTPN1, SRC
